Gene lists read by software from the paper's tables and supplementary files (Rummagene). Names were converted to human gene symbols, whatever the organism studied; row order is not kept.

Genes (10): ALKBH8 ARHGAP19 ATM CWF19L2 FLI1 P2RY8 RCSD1 RGS19 SLC35F2 VAV1
Column: cancers-12-01080.nxml--GDSC
Caption: GDSC and CTRP. SLC35F2 expression was most strongly inversely correlated to the YM155 AUC (**Table 2**)  Top 10 genes whose expression is most strongly inversely correlated with the YM155 AUC in the Genomics of Drug Sensitivity in Cancer (GDSC) database and the Cancer Therapeutics Response Portal (CTRP) as indicated by the Pearson correlation coefficientGeneSLC35F2CD19CD79BSPIBSNX22TCL1ALOC100130458BLKCD79AVPREB3

Genes (9): BLK CD19 CD79A CD79B SLC35F2 SNX22 SPIB TCL1A VPREB3
Column: cancers-12-01080.nxml--CTRP

Paper: PMC7281096
